Paper: PMC11358161
Gene lists read by software from the paper's tables and supplementary files (Rummagene). Names were converted to human gene symbols, whatever the organism studied; row order is not kept.

Column: 41467_2024_50498_MOESM5_ESM.xlsx-Supplementary_Data_2-Supplementary_Data_2_1st_screening_data_candidate_gene_list
Genes (34): MGA, TRIM43, TOPORS, SCAI, H2AB1, PCGF1, UBE2D3, RNF25, GFI1, UBE2A, SPEN, CTBP2, ANKRD17, RNF126, MBTD1, CHD2, RNF7, ERCC6, ZHX1, ANP32A, GSE1, CTBP1, ATRX, SYNCRIP, SKP1, RNF138, WSB2, SETD1B, ERCC8, EEF1AKMT1, BCOR, MSL1, MSL2, ING3

Column: 41467_2024_50498_MOESM6_ESM.xlsx-Supplementary_Data_3-Unnamed_1
Genes (321): IAH1, ADGRE1, TENT5A, MS4A6A, BST1, ASRGL1, HK3, XAGE1B, GGT1, OLIG1, JDP2, CEP70, CDKN1A, S100A9, NICN1, NCOA4, AOC1, RAB6B, ALDH2, AK4, NFE2L3, NPTXR, KLHL13, PGBD5, F8, RAB37, NCF1, CYGB, ANXA1, HSD11B1, KRT81, ORM2, DYNLT2, USP44, ACRBP, REEP5, PRF1, CD52, AP1G2, NCF2, CD36, MEGF6, NEUROG3, RBM47, ZIC2, ZFP14, PRSS12, CDA, RPS10-NUDT3, GLMP, H2AC16, MOB3B, TRIB2, ANXA4, SCX, F2R, IL13RA1, FADS1, TEX30, HES4, PITX1, ADAP2, TPM2, CYP1B1, MZB1, SH2D4A, NMT2, CXCR2, TGFBI, RTL6, TMEM45A, SYNPO, PTCH1, PTCRA, PINK1, LOXL4, KYNU, FPR1, LYZ, QPCT, SRC, HCK, ARL4C, CAV2, PLB1, MYC, TRIQK, STC2, COL1A1, SKIL, SERPINB1, ITGAM, ZNF595, COL23A1, HP, PPARG, FUCA1, PPM1E, HTRA3, SLC35E4, SLC16A10, LIN37, PDE4A, ZFYVE16, FCGRT, TANC1, MIER2, FGFBP3, FPR2, SPARC, TLN2, HMOX1, ALOX5AP, H2AC6, APOBEC3H, PCDHGA11, DNAJC12, SERPINB2, TGFA, ANKRD13B, FEZ1, DNAJA4, CYBB, CCDC149, GATM, SORT1, PDZD7, PKIG, PICK1, FOXD4, ECHDC2, SH3BGRL2, ZNF469, TUBA8, RGS18, STAR, SPRY4, BTG2, ICAM3, CYBRD1, KRT86, C1orf162, ZNF513, C2orf76, ANKRD22, ZNF875, ST8SIA5, PLAAT3, GPR18, CLEC12A, DES, B3GALNT1, ALDH1L2, HS3ST1, ICOSLG, RPP40, PIK3R6, RET, ARHGEF17, GLIPR2, ANK1, SLC29A2, ROR2, HMX2, ECI2, NOTUM, ZNF704, IL15RA, CSF1R, TIFAB, PYROXD2, SH2D3C, TUSC1, HMX3, FRMD3, JAZF1, MS4A3, CYP26B1, TREML2, BOLA1, MAGEH1, AGT, MPO, DHRS9, ORM1, SIRPG, RECQL4, STAP1, SUCNR1, PTGER4, PLEKHO2, SORCS2, PRICKLE3, NRBP2, PPIAL4A, MGAT4A, AGAP4, SREBF1, CD101, PLEC, TYROBP, RNF135, VCX3A, SERPINB10, IL31RA, NT5C3B, UPK3A, GPR35, POU4F1, ARAP3, CYB5R2, CD38, KLF4, HSH2D, DZANK1, JAML, H2AJ, AJUBA, IGF2BP3, MST1, ACSS1, SPATS2L, ITGB5, FUZ, CDC42EP1, STK17B, S100A8, CD48, PTPRO, DAB2, FCER1G, BCL2A1, ANO10, S100A1, GNA12, TMEM185B, PECR, ICAM1, EXT1, TBC1D4, TREM2, NQO1, PUS1, KLHL35, FKBP5, EVPL, TPST1, PTAFR, ZNF260, CEBPE, IDS, MFAP4, DNMT3L, YPEL3, FUT7, ADAMTSL4, PLXNA1, NOG, GBGT1, H1-0, TENT5C, ADGRB1, LAMC1, ASNS, MCEMP1, ADAMTS15, MMP2, PCBP3, KLHL30, ACY3, PITPNC1, CTSL, TERT, ZNF75A, QPRT, ECM1, WNT7B, CCRL2, F13A1, OAT, TMEM52B, NRP1, TMEM170B, CNFN, TREM1, FADS2, FANCA, SMYD3, PRAF2, MAP7, GRB10, SLC35F1, ASCL2, LPCAT2, SHANK1, CELSR1, CX3CR1, MSC, SALL2, CCDC85C, SMIM24, ZNF816, CADM1, RNFT2, SP9, PLPP7, AGRN, TMEM86B, ITGAX, S100P, HCST, TNN, SPNS2, IRX3, SIRPB2, MSRB1, ATP9A, ZNF600, SCCPDH, PACSIN3, PIGY

Column: 41467_2024_50498_MOESM6_ESM.xlsx-Supplementary_Data_3-Unnamed_4
Genes (314): S100A8, ARHGEF17, BCAR1, IL31RA, F13A1, TAMM41, SH2D4A, NMT2, SLC29A2, ASRGL1, SPNS2, KLHL35, ROR2, SLC2A6, S100P, RAB11FIP3, AGAP4, CDA, STAP1, TERT, RPP40, MAGEH1, PIGY, KYNU, HK3, FCGRT, MEGF6, TMEM185B, CX3CR1, TMEM255B, CCRL2, AOC1, IRX3, SPRY4, CYBRD1, PRAF2, ZNF816, FADS2, AK4, CYB5R2, CYGB, EVPL, DNMT3L, MZB1, AJUBA, CEACAM4, SHANK1, GRB10, PTGER4, ADAMTS15, FCAR, HCK, PCBP3, ALOX5, QPCT, POU4F1, TRIB2, RECQL4, DZANK1, RET, ATP9A, JDP2, HMX3, SRC, PRF1, F8, SH2D3C, ALOX5AP, ITGB5, SERPINF1, KRT81, SREBF1, CLEC12A, S100A9, CTSL, YPEL3, GBGT1, RNF135, STK17B, RASA3, DOC2B, KLF4, NOG, ALDH1L2, FUCA1, IDS, FUT7, ASCL2, DHRS9, TUBA8, ASNS, MSRB1, CCDC149, PGBD5, LYZ, PACSIN3, ST8SIA5, PINK1, ADGRB1, CACFD1, HMOX1, IGF2BP3, ANXA1, EXT1, NCF1, PYROXD2, S100A1, SORT1, IL13RA1, SMIM24, VCX3A, SPARC, SERPINB2, ECI2, GGT1, NOTUM, TGFBI, LOXL4, BST1, REEP5, RAB6B, CNFN, GNA12, NICN1, IL15RA, ANXA4, DNAJA4, SCX, ACSS1, IAH1, GATM, FAM20C, C2orf76, OLIG1, LAMC1, PTCH1, TPM2, LPCAT2, SIRPB2, USP44, TBC1D4, TRIQK, SH3BGRL2, ICAM3, GPR35, HSH2D, HES4, TMEM45A, NCF2, C1orf162, STAR, TMEM86B, TLN2, ITGAX, PPARG, SIRPG, ICAM1, SCCPDH, KRT86, CCDC85C, TREML2, PUS1, ALDH2, ANK1, PITX1, ZNF595, CADM1, FGFBP3, ANKRD13B, FANCA, WNT7B, ARL4C, PRICKLE3, CD101, PPM1E, ADAP2, CYP1B1, TNN, TPBG, FADS1, COL23A1, CD52, RPS10-NUDT3, CELSR1, AP1G2, PLXNA1, ECM1, PECR, FKBP5, SERPINB1, PPIAL4A, SMYD3, SUCNR1, AGT, ANKRD22, CSF1R, FBXO17, KLHL13, FUZ, MCEMP1, SERPINB10, CDC42EP1, MIER2, NFE2L3, FCER1G, KIF26B, GLMP, ICOSLG, SPATS2L, ZNF513, PRSS12, BCL2A1, CD36, HS3ST1, SLC35F1, HP, CD38, NRP1, SLC35E4, MAP7, MS4A3, PDE4A, TUSC1, MSL3B, TEX30, CDKN1A, NEUROG3, HTRA3, ORM1, RBM47, MS4A6A, JAZF1, ANO10, LSP1, PLEC, ZNF704, PTCRA, NT5C3B, NXN, SKIL, LY6E, ARAP3, PTAFR, F2R, MST1, PLEKHO2, PLB1, ZNF260, CEP70, DES, SP9, CD48, CYBB, B3GALNT1, TREM2, SALL2, NQO1, SYNPO, CES1, ADAMTS2, ACY3, DAB2, CEBPE, NPTXR, UPK3A, MGAT4A, PITPNC1, CXCR2, TIFAB, ACRBP, CYP26B1, ORM2, GPR18, ZIC2, ADAMTSL4, PCDHGA11, PTPRO, ECHDC2, MYC, SORCS2, SLC16A10, APOBEC3H, QPRT, SEMA7A, BOLA1, PDZD7, PIK3R6, DNAJC12, FOXD4, ZNF75A, NKD2, FEZ1, TPST1, ZFYVE16, CRIM1, MOB3B, MSC, TANC1, HMX2, MPO, PICK1, GLIPR2, PKIG, ADGRE1, ITGAM, ZNF469, TREM1, HCST, MMP2, MFAP4, KLHL30, XAGE1B, TMEM170B, ZFP14

Column: 41467_2024_50498_MOESM6_ESM.xlsx-Supplementary_Data_3-Unnamed_13
Genes (334): ALDH7A1, SERPINB1, NEURL1B, BIRC5, BHLHE40, GRAP2, TP53INP1, KRT81, EPHB2, P3H3, FLT3, STK32B, OAS2, ACE, H2BC5, TNFRSF8, CNIH2, H2AC6, IKZF2, TROAP, SUOX, TNFRSF10B, VWA1, TMEM119, MYLK2, BHLHE41, ANXA2, BEND6, TRIP13, CNTF, ETV4, TMIGD3, SYNJ2BP, RCOR2, KIT, PTPN14, C1orf162, UPP1, SH3BP4, SLC6A8, TMEM92, TEAD3, CTSG, CA1, OPTN, AURKA, GPR161, RASSF2, GLUL, TSPAN15, SLC26A1, CD84, CDC20, SLAMF6, KIF4A, PPM1J, GTF2H2C, ABHD4, COL23A1, MCEMP1, IQSEC2, H2BC21, H3C4, ARL8A, SYCE1L, PPBP, KRT86, RASGRP1, RASSF4, AADAT, RAB38, SLC51A, CDCA8, GRB10, UNC5B, CDKN3, MTURN, C1orf226, MICAL2, PCGF5, CEP55, CCDC34, CENPA, OAS1, KCTD13, SMCO4, TBX2, RGS16, SLITRK5, RNF103, RALGAPA1, CLCN7, SACK1A, RGS18, FEV, SYT5, CD6, WFS1, PRC1, TIMP3, OAS3, DVL1, CCNF, DDN, CXCL8, MVP, CHST2, SNX10, SH3BP5, PXMP2, SCRN1, NIBAN2, KIF2C, H2AC7, TMEM98, PDE9A, DDIT4, CCNA1, P2RX5, NEK2, CPTP, RNF144A, DLGAP5, SEL1L3, PRKCH, GLIPR2, PLCG1, CDR2L, H2BC12, IL21R, HMGN5, EEF1A2, ANKH, CD70, IGLL1, ANTXR1, CLEC11A, PDGFA, PHGDH, PIF1, FZD1, PTMS, ITSN1, TPSAB1, KRT10, PSRC1, KANK1, GPR132, GASK1A, ASS1, TMEM88, HMMR, CLMB, CCNB1, TNFSF13B, LGALS3BP, SFMBT2, IL1B, CEP170B, DENND6B, PGBD4, AMZ1, CSF1, CTSA, TRIB2, PLEK, CTDSPL, IL17RE, C1orf21, HPSE2, ZDHHC14, KCNH2, FKBP11, COL6A1, VNN1, IRX3, SYN2, PCBP4, FAM50B, CMPK2, LAG3, ADGRE1, ANXA1, TUBB6, HPGDS, SCN1B, TP53RK, RELB, BCAM, WWC3, ACAP3, APOE, CDK14, GDF1, CTSW, HMGCS1, SIGLEC15, FAM110B, NADK, PRKCB, NOS1AP, RASL10A, CHD7, BUB1B, SLITRK6, ARPP19, COL14A1, ARHGEF12, ABLIM1, TMPRSS4, SELENON, CENPM, INCENP, MYO1B, CPS1, NPR3, SMTN, SLAMF1, SERPINE2, LCK, AURKB, ADGRA2, CD300C, RARG, MEIS2, BAMBI, PALD1, CBR3, SACK1D, PIEZO2, CSRP2, CABLES1, ALDH2, IQGAP3, HBD, MVB12B, TBX1, CERS4, PTTG1, SLC1A4, KIF20A, RNF122, NXT2, CYTIP, BRMS1L, DOCK6, DZIP1, CSTA, UBE2C, FOSB, NKX2-3, TMEM132E, HAPLN3, UMODL1, DSE, SCRT2, LDLRAD4, ABCC4, HGH1, PDLIM5, PDGFRB, SH3RF3, S100A16, DOCK1, LMNA, SRGN, NPTXR, TPX2, PTPRF, CDCA3, MEGF6, SEC14L2, SRSF1, BMP6, CPED1, PPP1R14C, PTGS1, PXN, SPNS2, USP2, MPO, ARVCF, TNFRSF21, GTSE1, HMOX1, COL6A2, GYPC, MCUB, DHRS9, FHL1, CENPS-CORT, HJURP, CMTM8, ABCG1, SPNS3, ZNF185, SPINK2, H3C10, DYNC2I1, ATOSB, SLC40A1, CLEC9A, SIGLEC6, IRF1, TMEM164, IFITM3, GP9, PLK1, HEXIM2, TRPM4, CYSRT1, ITGAX, NECAB1, NPR1, INKA2, BHLHE23, CDH5, HSD11B1L, CNIH3, CDC25B, EHD4, PSMB2, RUNX2, BATF3, S100A1, SVIL, EREG, CMTM5, CCNB2, BEGAIN, TNFRSF1B, PIK3IP1, NOG, TMIGD2

Column: 41467_2024_50498_MOESM6_ESM.xlsx-Supplementary_Data_3-Unnamed_16
Genes (314): PTGS1, ACE, EEF1A2, TNFRSF10B, HEXIM2, PDE9A, APOE, DOCK6, PXN, AURKB, KANK1, LCK, C1orf226, KIF2C, PHGDH, CABLES1, CENPM, HSD11B1L, KIF4A, COL23A1, NOS1AP, KCNH2, ZDHHC14, TMEM119, BHLHE23, SLC6A8, CD6, SCRN1, SH3RF3, FLT3, DOCK1, CD300C, ATOSB, SYNJ2BP, ANTXR1, TRIB2, CCNA1, MICAL2, COL14A1, DZIP1, PSRC1, TMEM98, PIF1, MEIS2, NPTXR, IRX3, CDK14, DDN, GLIPR2, HJURP, HMGN5, RUNX2, PRKCH, CBR3, CCNB2, GP9, DHRS9, PRC1, NEK2, ITSN1, SERPINE2, HMMR, TRIP13, HGH1, RASGRP1, RELB, SEL1L3, HMOX1, IQSEC2, RARG, ABCG1, PIEZO2, SH3BP5, IRF1, TNFRSF21, MCEMP1, MEGF6, CTSG, CEP55, SIGLEC15, TMEM88, CDH5, PRKCB, SRSF1, SYCE1L, HBD, SCN1B, CDCA3, CDC25B, GP6, GTF2H2C, BHLHE40, RNF103, GTSE1, DDIT4, ADGRA2, DENND6B, HMGCS1, GDF1, BUB1B, FOSB, AADAT, TMIGD3, SFMBT2, KIF20A, CA1, ABLIM1, GLUL, KIT, TMEM164, RASSF4, SLC51A, DLL1, CCNF, TPSAB1, SLITRK5, DLGAP5, SPINK2, CLMB, CPEB1, PPM1J, CSTA, TUBB6, BIRC5, GPR132, C1orf21, TROAP, TBX2, PDLIM5, SRGN, FEV, TMEM132E, PSMB2, CCDC34, CEP170B, PALD1, IGLL1, HLA-B, ALDH2, CD84, TP53RK, SCRT2, ABHD4, BMP6, RASL10A, ANXA2, BAMBI, LDLRAD4, ARHGEF12, TSPAN15, C1orf162, CLEC9A, SLC26A1, PTPN14, SUOX, IL1B, SMCO4, MYO1B, CTSW, CTSA, TRPM4, NECAB1, C1R, CPS1, PPBP, RALGAPA1, FZD1, CMPK2, CDCA8, PIK3IP1, CXCL8, CCL23, OAS1, SYN2, NXT2, LHX1, SH3BP4, SIGLEC6, WFS1, OAS3, SERPINB1, GPR161, MTURN, ADGRE1, CTDSPL, PLEK, DVL1, LAG3, OPTN, UMODL1, KRT81, RASSF2, BEND6, OAS2, BEGAIN, RNF144A, CMTM8, PCGF5, PCBP4, UNC5B, S100A16, TP53INP1, CERS4, SNX10, SLITRK6, KRT86, ETV4, RGS16, ASS1, PGBD4, TMPRSS4, CCL5, SACK1A, BHLHE41, CLEC11A, WWC3, TNFSF13B, CPTP, ARPP19, COL6A1, GYPC, SPNS2, PRAME, CENPA, NOG, PDGFA, LILRB2, MVB12B, P3H3, SACK1D, AMZ1, HPSE2, BATF3, S100A1, INCENP, SEC14L2, KCNQ2, EPHB2, FHL1, COL6A2, MVP, BCAM, NPIPA5, TEAD3, CNTF, FAM110B, CYTIP, ZNF185, TNFRSF1B, FAM50B, AURKA, CD70, PPP1R14C, PDGFRB, NKX2-3, UPP1, STK32B, IFITM3, CMTM5, IL21R, TIMP3, CYSRT1, ZNF780A, CSRP2, HPGDS, PLK1, ANXA1, MPO, EPHB6, BRMS1L, SLC40A1, NADK, SVIL, UBE2C, VSTM1, GRB10, GRAP2, LMNA, NEURL1B, SYT5, CCNB1, FKBP11, PTPRF, CPED1, TMEM92, PXMP2, RAB38, TPX2, MYLK2, CNIH2, EHD4, TBX1, ITGAX, PLCG1, IQGAP3, VWA1, EREG, TNFRSF8, CDR2L, ABCC4, IKZF2, SLAMF1, KCTD13, SLAMF6, CHST2, ANKH, USP2, TMIGD2, CSF1, CHD7, P2RX5, SLC1A4, ARL8A, RNF122

Column: 41467_2024_50498_MOESM7_ESM.xlsx-Supplementary_Data_5-Unnamed_1
Genes (41): TP53, MED12, SP1, NSUN3, ASH2L, DNMT1, KMT2D, CLNS1A, DDX54, THAP11, SETDB2, HMGB1, WDR77, PPP2CA, HEMK2, RBBP5, ATM, PHF6, SF3B1, POLR2J, METTL5, ALG13, BUB1, NAT10, UHRF1, SETD1A, LAS1L, NSUN4, RC3H1, EXOSC2, SUPT4H1, ALKBH1, USP7, SUPT5H, METTL17, DDX21, CHD4, HUWE1, ACTB, KMT2B, ARID1A
